Paper: PMC8920898
Gene lists read by software from the paper's tables and supplementary files (Rummagene). Names were converted to human gene symbols, whatever the organism studied; row order is not kept.

Column: 41588_2022_1018_MOESM4_ESM.xlsx-Table_S11-Unnamed_11
Caption: integrate were generated by different groups at different times with different technologies (Supplementary Table **1**)  Supplementary Tables 1–29
Genes (55): HOXC13 SPIC ETV2 NFIX E2F7 ATOH1 ZNF148 ZNF7 ZKSCAN5 NFYA EGR1 ZNF416 SOX18 HINFP WT1 SREBF1 ZNF711 ZNF384 ZNF341 E2F1 NFIC ZNF449 ZNF467 EBF3 LIN54 E2F4 MYC SOX13 MXI1 MLX TEAD4 TCF7 ZNF165 MNT NFIA YY1 MEIS1 ZSCAN4 ZBTB32 SNAI3 MAZ ZBTB14 DMRT3 NFYB CDX2 GFY POU5F1 IRF4 ZNF317 NHLH1 KLF17 HLTF FOXH1 HOXD3 RFX3
